Paper: PMC4270790
Source: Rummagene, which extracts columns of genes from supplementary tables. Genes are given as human symbols even where the study used another organism, and not in the table's order.

Column: pone.0115460.s009.xlsx-Table_S6-Unnamed_3
Caption: 3 and S5 Table. Other pathways where these targets are present are shown in **S6 Table**  Additional pathways for targets in the Vitamin D pathway. (XLSX)  Click here for additional data file
Genes (10): CYP27B1, RXRA, CYP2R1, CYP24A1, CYP27A1, VDR, RXRB, DHCR7, GC, PTH
